Paper: PMC6373265
Gene lists read by software from the paper's tables and supplementary files (Rummagene). Names were converted to human gene symbols, whatever the organism studied; row order is not kept.

Column: 441_2018_Article_2924.nxml--Gene_name
Caption: Using an exclusion criteria of > **2**  Selected intestinal-related proteins identified by label-free mass spectrometry in bovine intestinal epithelial organoidsPLS1VIL1FABP2EZRCDH17CTSHOLFM4MUC13AGR2TFF3ENO1CLIC1QSOX2
Genes (13): AGR2 CDH17 CLIC1 CTSH ENO1 EZR FABP2 MUC13 OLFM4 PLS1 QSOX2 TFF3 VIL1
